Source: Rummagene, which extracts columns of genes from supplementary tables. Genes are given as human symbols even where the study used another organism, and not in the table's order.

Genes (26): HNRNPK, GLI2, TBL1XR1, HNRNPDL, MAML3, RBM39, SRSF5, TBL1X, HNRNPD, STAT3, TCF7L2, RUNX2, ZNF148, RUNX1, MORF4L2, SFPQ, ARHGEF10L, PBX1, HNRNPA2B1, FUS, MTREX, SMAD2, IKZF2, SYNCRIP, MAPK14, TRIT1
Column: rdis-2-e29515.nxml--Gene_Symbol
Caption: previously reported FUS CLIP-seq assays, suggesting they comprise cell-type independent conserved FUS RNA targets (**Table 1**)  Table 1. List of FUS RNA targets* that regulate transcription and RNA splicingARHGEF10LGLI2IKZF2MAML3MAPK14MORF4L2PBX1RUNX1RUNX2SMAD2STAT3TBL1XTCF7L2ZNF148TBL1XR1FUSHNRNPKHNRPDLSFRS5SFPQHNRNPA2B1HNRNPDSYNCRIPSKIV2L2RBM39SFSR12TRIT1

Paper: PMC4116389
